Paper: PMC6639971
Source: Rummagene, which extracts columns of genes from supplementary tables. Genes are given as human symbols even where the study used another organism, and not in the table's order.

Column: 40709_2019_97_MOESM2_ESM.docx-0-Antibody
Caption: 14, whereas more committed oligo- or unipotent progenitors are found within the CD38+ population [**2**]  Additional file 2. Extended materials and methods along with detailed table with antibodies used, and data analysis details
Genes (8): KIT, CD34, CD38, GYPA, ITGA2B, CD36, IL3RA, TFRC
